Gene lists read by software from the paper's tables and supplementary files (Rummagene). Names were converted to human gene symbols, whatever the organism studied; row order is not kept.

Genes (6): ACTB, ATF3, GAPDH, MSTN, TXNIP, UCP3
Column: pone.0220441.s001.docx-0-Gene_symbol
Caption: were designed using the PRIMER3 program (http://frodo.wi.mit.edu) and their full list is given in **S1 Table**  Primers used for real-time quantitative PCR.(DOCX)  Click here for additional data file

Genes (103): ABCA8, ABTB1, ACER1, ADAMTS6, ADIPOQ, ANKH, ANKRD12, ASNS, ATF3, BTG2, CAPN5, CATSPER4, CEACAM16, CEP135, CIDEC, CLCF1, CLIP4, COL11A1, CPXM2, CRACD, DDO, DEFB1, DIO2, DIP2A, DNAJB1, ELOVL6, ENHO, EPAS1, ESRRB, ESRRG, FAM237B, FGF1, FGF21, FMOD, FMR1, FOS, FOSL2, GAB2, GAL3ST3, GBE1, GDNF, GPX1, GPX2, GRIP2, GZMM, HAUS6, HRH1, HSF4, HUS1, IER5, IFRD1, IGFBP5, IRS2, KLF10, KLF11, KLHL34, LDAF1, LENG8, LHX6, LOX, LRRC66, MN1, MPZ, MSTN, MYOC, MYSM1, NR4A3, NUPR1, OAS2, OGN, OTUD1, PADI2, PDK4, PMAIP1, PVALB, RDH16, RETREG1, RNPC3, ROS1, RRAD, RTN4RL1, SAMTOR, SESN3, SIX2, SLCO3A1, SMCO1, SPAG1, SPP1, SRSF11, ST8SIA5, STAC, STC1, SYCP2, TCAF1, THBS1, THSD4, TMPO, TNMD, TXNIP, UCP3, WSB1, XCL1, ZMIZ1
Column: pone.0220441.s003.xlsx-DEGs_between_RSM_and_SBM_muscle-gene_short_name
Caption: in Fig 1 and the complete info of all identified DEGs is shown in **S3 Table**  Complete list of differentially expressed genes.(XLSX)  Click here for additional data file

Paper: PMC6685631
